Gene lists read by software from the paper's tables and supplementary files (Rummagene). Names were converted to human gene symbols, whatever the organism studied; row order is not kept.

Genes (38): GTF2H3, ARRB2, HDAC4, SAMHD1, CCNT2, VPS36, SLC35D4, UBL3, ZWILCH, FYRD1, SYNE2, SSX2IP, CEP192, KLHL5, SOS1, XRRA1, ERMP1, PUS7, USP34, MPHOSPH9, HERC3, WWC1, FNTB, CEP43, PNPT1, CASP9, WNK1, DSN1, CHD8, RECK, CD47, RPTOR, PRDM15, MPI, RAB30, XPO4, ARL15, ST3GAL5
Column: supp_gkr042_S6.xls-NovelTranscipts-Gene_ID
Caption: Supplementary Data

Genes (142): MRPL18, APAF1, WWC1, CARD11, DCUN1D2, MARF1, RBAK, PLS1, MYO1D, TAB2, TRIP13, INPP5F, ACTR2, ZNF652, ARFIP1, MEF2A, CBR4, GNAS, HBP1, CHD9, ZNF28, FAM199X, CCDC82, RAB3IP, PALD1, PDCD4, ZNF248, E2F2, CDC40, ZC2HC1C, MRPS27, IFT38, PTGR3, IL17RB, ZNF611, PKN2, DHX40, MALT1, MCM8, FAM91A1, MAP3K14, SECISBP2, BACH1, MED13L, ZNF83, RAB11FIP2, SAP30L, LNX2, FAM177A1, PALS1, CEBPB, TBCA, NOVA1, PBRM1, ZNF493, CIAPIN1, JARID2, CYP2U1, SLC33A1, HAL, ZNF254, TBC1D14, ZNF273, SMARCA4, MAP3K10, MTNAP1, GOLT1B, GABARAPL1, BCL10, LSM14A, CSNK1A1, SSX2IP, KLHL5, LIN7C, HIVEP2, CARHSP1, HERC4, BCORL1, ARID2, TRAK1, UBQLN1, TCF12, UPF2, FOXO3, ARL15, LRRC59, CEP41, PCDH9, LCORL, SMAD3, TBC1D8B, YWHAZ, SDCBP, UBTD2, SLC35F2, RAPGEF2, RHEB, EXOSC2, SOCS5, CEP83, NSD3, KRAS, AGO4, NARS1, PAK2, ARL6IP5, PHF14, FAM135A, PICALM, TSPAN14, DET1, TP53INP1, VPS35L, TOMM20, MBNL3, KBTBD2, ETS1, ZKSCAN5, SOCS1, PRKAR1A, SMAD2, TWF1, GCFC2, WEE1, CAB39, VPS18, ARPC3, MORC3, PHC2, MASTL, TAF5L, JADE1, MYBL1, MECP2, INTS6, FYRD1, AGTRAP, GATM, POLE3, ZNF561, ARMC2, KAT6A
Column: supp_gkr042_S1.xls-cut-off_0_8-149_genes; supp_gkr042_S1.xls-cut-off_0_7-149_genes; supp_gkr042_S1.xls-cuf-off_0_6-149_genes
Caption: Supplementary Data

Genes (9): NOL9, ARL1, NARS2, BLOC1S6, SLC7A11, TMEM126A, FAM219B, PGPEP1, YEATS4
Column: gkr042.nxml--TABLE_II
Caption: DNA Ladder (Invitrogen). qRT-PCR (TAF5L) was performed using the isoform specific primers shown in **Table 2**  Quantitative RT–PCR experiments to verify novel junctions (9 out of 10 were verified)PLDNTMEM126APGPEP1NOL9C15orf17YEATS4NARS2SLC7A11ARL1

Genes (464): LYSMD3, TRPC4AP, MECR, SOD1, LRRFIP2, NNT, TBC1D15, CCDC183, WRNIP1, MYCBP2, PUM2, CEP104, POLR3A, CLINT1, RC3H1, CEP135, PDE12, RAB2A, TNRC6A, EIF2B5, FEZ2, ZMYM2, OGA, SELENOT, RPSA, CREB1, NFIA, MRPL22, MRPS15, PRPF40A, BCL11A, KCTD3, PIERCE1, TMEM245, RNF146, PRKCZ, JADE1, NCF2, ADNP, IRAK4, STAT1, MFF, GNAS, USP54, ST3GAL5, TAF5L, CUL3, TMEM67, ATP5F1C, SLC25A36, UBE2J2, LAPTM4A, CHCHD3, GPN2, DESI2, RAB30, SEC63, NAA15, GRHL1, GATAD2A, FCHSD2, AUH, CTBS, MYD88, TMEM59, USP25, FNTA, USF3, EIF2AK1, PTEN, BSDC1, SIRT1, MRS2, KATNAL1, PPM1A, USP9X, CELSR2, CREM, SECISBP2, SNRPG, STXBP1, EMSY, GAB3, SP1, CXorf38, ATG3, HDAC4, OPA1, TRIM7, UBE4B, SUPT20H, CHAF1A, AUTS2, WDR45, ELF2, IFNLR1, WDR7, TFRC, DYRK3, RUFY3, TTC7A, VPS13A, SYF2, IFT57, ACSL5, PRKAR1A, C6orf136, CHD8, DDX31, KIF3A, ZNF644, ABHD2, U2SURP, GOLIM4, DDX18, SF1, POGLUT1, ACP3, LILRB1, FYRD1, KMT5A, ARHGAP18, MTR, ZNF638, PPP1R2, ESD, DKC1, PALD1, TSPAN14, ACTL6A, SERINC1, BCORL1, CASP9, BAG1, CROT, KIAA0319L, PLCG1, CPNE1, TLK1, ATP11A, LDLRAP1, NCALD, KANSL1, UBR2, INPP5D, AHCYL2, NABP1, COL9A3, NSMF, TARBP1, RNF19A, RCBTB2, DMTF1, INSIG1, RBM5, SLC16A1, DHX9, FXR1, WDFY1, PAN3, FCRLA, HNRNPU, PHKA2, KMT2E, SF3B1, RALGPS1, ELF1, PLEKHA1, DCUN1D2, SAFB, ING3, SIRT5, DHX30, KCNQ5, HBP1, NAA50, BUB3, GNL1, SPECC1L, GIT2, HM13, SLC25A43, VTI1A, EIF5A, NABP2, MALT1, KAT6A, IDH1, PROSER1, VAPB, ECT2, SETD6, TRIM27, TAGLN2, MTF2, ATP5F1A, SEMA4A, SMC6, DUSP14, XRRA1, XIAP, TADA1, TBC1D14, KIF24, RNF149, FAM3C, ZNF160, ABITRAM, KDM1B, GLCCI1, MAP4K3, PEA15, INTS3, ZNF845, LRP8, NPR2, TRIM24, GABBR1, RSRP1, HCN3, PER2, NFS1, ARL6, ORC4, ZNF44, SLC4A7, PACS2, ABCD3, INSIG2, PCNX2, SMARCA4, NR1H3, DIP2A, PITPNB, HERC3, PPM1B, ZFAND5, SLC35F5, FUBP1, WDR33, RUMY1, GYG1, NOP58, DAP3, DNTTIP1, MAPK10, CIP2A, DPYSL2, STPG1, MBNL3, SYPL1, EIF5A2, DHX36, DENND1B, KIDINS220, SUFU, UHRF2, NIN, RBM45, PRRC1, ANKMY1, POLL, ARL8B, NFE2L2, RUMY2, NPHP3, PPIL2, PSMD14, SLC2A11, ITGB3BP, NCAPH, ICOSLG, KDM2A, SSU72, MAP9, WTAP, FBXO10, RPRD1A, GCNT1, DDX24, EXOG, CBFA2T2, RNF111, RCHY1, MARF1, HNRNPA3, MACC1, TIAL1, IP6K2, MED25, PARP12, THOC5, ZC4H2, ATAD3A, FGGY, MBNL1, TRIM62, SHQ1, SDC3, PATL1, NDUFAF7, TIA1, SUMF1, PSMD1, UBE2D3, STX7, UBR4, PIK3CG, ARID2, PGGHG, MRPL10, TYW3, EMC1, CCDC122, NFATC2IP, SLC25A40, CD52, STXBP6, PSMD11, ARHGEF7, VDAC2, BUB1, RANBP10, TATDN2, ESYT2, NBPF3, RAP1GDS1, CEP89, FHIP2A, NOTCH2, NICN1, GTPBP8, TMA7, QRICH1, RAP1B, ZBTB18, WSB1, CSF2RB, ASB6, RUNX1, DDX17, BCAR3, MAPK7, TIPARP, TRNT1, NXPE3, TCAIM, ILF3, PHC3, KDM3A, PI4KB, CSNK1A1, STT3B, ATIC, UBE2A, MPPE1, ARRB2, DLD, CAMTA2, SLC25A51, TWF2, ERMP1, PDHA1, FGFR1OP2, PPP1R21, PRPF38B, ZNF786, NFYC, FYTTD1, TTI1, TAGAP, POLDIP3, MON1A, HLA-F, FAM161A, YWHAE, SEL1L3, CHTOP, POLR2B, USP1, AGFG1, ST6GAL1, RNF103, BRWD1, LPGAT1, MPV17, FBXO11, SEC22C, KDM4C, ZNF789, CAP1, CDK12, ATXN10, CNOT1, WASF1, PAPOLG, HDLBP, C19orf12, SPRTN, ITPR1, RAB1A, DDX27, PGAP2, HMGN2, FARP2, DOCK9, COMMD4, ZNF341, RBM39, TBC1D8B, ING4, PPP2CA, WAPL, CHD7, ANKMY2, ZBTB10, WIPF1, KBTBD8, AP1B1, RIF1, SIAH1, NR4A1, EZH1, PRNP, DDX3Y, STAMBPL1, NIPAL3, NEK2, NDEL1, TGFBR2, FNDC3B, RNF123, ELMO2, MAP4K4, NF1, EMC3, DENND1A, KDM5D, LSM14A, PIGS, LACC1, ZFP64, CLEC2D, FAAP20, BRD1, SPATA2, ZNF12, BARD1, VPS36, CEP170, ZSCAN21, PSTK, XPNPEP1, ACO2, USP30, GPR160, TTC21B, RNASE4, STIM2, CCNG1, RNF41, EHMT1, SLC39A10, DDHD2
Column: supp_gkr042_S4.xls-isoUniqueEnrichRegion_0_6-Gene_ID
Caption: Supplementary Data

Genes (747): STAG2, ATRX, STK33, ENPP5, MCM8, CYFIP1, PGRMC2, UBXN2B, BUB1B, RPS6KA5, RTF1, CEP57L1, AP3B2, HEATR5B, GNL3, TAB2, PLS1, IFT88, GTF2H3, EEIG2, AKTIP, USO1, GNA13, ATAD2B, EPB41L2, CCDC18, CDK14, MOB4, MIER1, DPP8, RBM18, CGN, RAB11FIP2, XPA, RAE1, BAZ1A, LRRC37B, PTPN22, ALKBH8, GTF2H5, PSMD5, TCF4, ZNF431, THOC2, HLCS, TVP23B, CKAP2L, TATDN3, COPS3, KIZ, ATP2B1, MAK16, MINDY3, HAUS3, ZNF611, GATM, MMS22L, RNASEH2B, ZNF83, SLF1, BIRC3, DHX40, WHR1, GMNN, TRIM44, RRP15, APLF, ZNF443, TMX3, SNX13, XRN1, NR3C2, HERC4, CCNC, MAGI3, ZNF85, FASTKD3, CLHC1, PTCD2, HIBCH, USPL1, ZC3H13, TRIM23, ZNF518A, UBN2, LCLAT1, CD47, ARFIP1, ATP11B, RECQL, COPS2, POLE3, VCF2, CLIP1, PDCD4, CREBRF, MORC3, CUTC, SAXO6, EIF4E, SLC35A5, CHCHD7, SAMD12, GPALPP1, TMED2, FBXO43, CDIN1, USP34, CEP63, TRUB1, APC, DRAM2, LGALS8, PTPN4, LNPK, GLCE, ARPC3, PAPOLA, LYRM7, ADD3, UBL3, CYTH3, SYNE2, DDX42, THADA, MTIF2, SPTLC1, SPAST, ARFGAP3, PPARA, ATAD1, QSER1, ZWILCH, GAR1, ASPH, ANKRD46, DCLRE1C, CHD1, RHOT1, RLIM, NBAS, OSTM1, GABARAPL1, TTC21A, SEC22A, SESTD1, SP3, ARL5A, TERF1, TYW5, EXOC6B, USP12, PIK3CB, GDAP2, CENPN, CCT6A, NGLY1, USP8, NSL1, PSME4, WASHC4, CHORDC1, KPNA5, RNASET2, YME1L1, STIL, PDE7A, ZNF24, SEL1L, CERKL, STK38L, MBNL2, ANKRD28, S100PBP, ETV6, ABI2, USP37, ZC3H6, DIS3L, MYB, PKIA, EPN2, RAD51C, ARHGEF6, MCMDC2, HAUS6, CDV3, DDX52, KIF11, CKAP5, IFT38, SEC61A2, INTS8, KDM7A, LRIF1, PHF6, LIN7C, FUT1, HEMK2, GOLPH3L, ZNF680, BCLAF1, CALU, SPDL1, GALNT1, SENP5, NCBP1, RB1, MAP2K6, TAF2, ITSN1, ARID4A, CCNT2, BAG5, RAD9B, NUF2, IRF6, XPO4, TRMT6, SLC38A2, RC3H2, SLF2, RSU1, MRPS10, CBR4, TMTC3, HLTF, LCORL, FAM76B, BTK, PPP4R2, ZMYM5, KYAT3, CSRNP2, ZNF675, RAB3IP, FAM76A, PIK3R1, SPDYA, DNAL1, ARV1, ZFP69, RAB23, PHKB, AKAP9, COQ7, CEP41, TWF1, CCDC171, PPP6C, UGP2, UGDH, MDM2, DENND5B, ABRAXAS1, LCOR, TAPT1, ANKRD42, RWDD1, MCOLN2, GALT, UNC13B, ZNF439, CDYL, ARHGEF25, TDRKH, CAPZA2, SYK, TBC1D23, KIF20B, INPP4A, SLC35A1, CIRSR, STAG1, PIP5K1B, SEMA4F, HELLS, DPH3, TMF1, C2orf15, QTMAN, ZNF440, OAS2, MED23, CDC27, IMMT, ZNF138, FANCC, TPD52, JRKL, GOLGA5, CD99L2, G3BP2, SLC16A7, TBCA, SUB1, MCM10, SERAC1, EFR3A, ACRV1, BBS10, CEP128, NUP153, CARF, SLC25A46, MIER3, KANSL1L, RCN2, ZNF763, DRG1, ZNF92, ANKRD44, GPD1L, SAMHD1, TNPO1, ZC2HC1C, DIPK1A, SPATS2L, ZNF107, SBF2, USP48, DNM1, COPZ1, DEK, CYCS, DDX43, MAP3K7, BZW2, SLU7, NAPEPLD, DPY19L4, CHD9, RIMOC1, SGO1, CASP8AP2, BTN2A2, GTF2I, UBA6, SMNDC1, TCF12, KLHL13, TUBGCP5, ARL15, TFDP2, MACO1, GCC2, TPM1, DNMBP, SLC22A15, BRIP1, NRDE2, RLIG1, POC5, NUB1, FBXO5, DCUN1D4, ZNF273, MYBL1, DEGS1, NHLRC3, MSL3, ARMC2, RTF2, NEDD1, GOLT1B, NAA16, PNISR, TMEM156, ZNF100, VAMP3, PAQR3, RHBDD1, SUZ12, AP5M1, NOVA1, ARL13B, KANSL2, PPP1CC, NKIRAS1, OSBPL9, UPF2, NUP98, GSTCD, MBTD1, SETX, POC1B, CCDC77, IBTK, RMI1, GOLM1, LTN1, HOGA1, DCLRE1A, SDE2, CHRNA6, PRKCI, CCDC82, FASTKD2, TMPO, SDHC, HYCC1, EYA3, BLZF1, PLXNC1, CDC5L, PHC2, METAP2, RFC1, PAPOLB, ZFAND6, ENTPD7, RNGTT, GPSM2, RELL1, ATF7IP2, ACSL3, WDR5B, PALS1, ARHGAP26, RUBCNL, MFSD8, SRPK2, RAB6A, ZNF507, DIS3, RGL1, DSN1, GLIPR1, KLHL8, ZKSCAN1, HARBI1, NME7, NARS1, LUC7L2, IL17RB, FAM135A, TYW1, AZIN1, BACH1, UTP23, CDC40, SLC35A3, IKBIP, PUS7L, RFK, MAP4, PNPT1, LARP4, NR1D2, MTHFD2, USP28, WBP1L, PPFIBP2, YIPF5, POMP, METTL9, ELK3, ACTR10, CDCA7, LIN9, UBAC2, UBE4A, CEP97, SANBR, ATP6V1C1, RBM25, ARVCF, CHD1L, ARHGAP11A, CLCN3, ASPM, H3-3A, AP1S2, TARS3, ZNF254, ZGRF1, TTYH2, SLC25A16, ARID4B, CTTNBP2NL, SCML2, SGCB, CCSAP, RPE, WDHD1, CAB39, METTL21A, GMCL1, CYRIB, PARN, C1GALT1, USP16, FBXO9, LRRC57, PIGF, MICU2, TMEM69, C5orf24, DET1, APAF1, PREPL, ZNF248, PNPLA8, ZNF652, SCAMP1, ZNG1B, RABEP1, SLC35D4, POLK, CASP8, ZNF451, BRWD3, SLC35F6, IFT80, ATP13A3, MOSPD2, RTN3, RFX7, HAL, GALNT12, CARD8, OSBPL2, SMAD5, ZC2HC1A, MAP3K20, BORCS7, RICTOR, SENP6, MINDY4, RTN4IP1, MCM6, WEE1, SINHCAF, YIPF6, BTN3A1, NCK1, TOP6BL, PTCD3, PHIP, ATP6V1G1, GRAMD1B, KIF14, CSE1L, DIAPH2, DCUN1D1, SMARCAD1, SACS, UBR3, TTC8, PICALM, E2F7, PRIMPOL, TPP2, DNAJC19, HEATR6, BBX, ECHDC1, MIGA1, WDR44, RHEB, MOCS2, SLC33A1, KLHL32, G2E3, SPICE1, RWDD2B, CRYZL1, ABAT, USP53, CYP2U1, NFATC3, MSL2, RIMS2, DBF4, EPB41, RAD54B, JARID2, GTF3C3, GOPC, ZNF211, HTATSF1, ZNF844, SPMIP4, SCFD1, PSIP1, ZNF23, CCSER2, CCNYL1, AGTRAP, MTMR6, RBM12B, PANK2, SAR1A, SLC12A6, GABPA, BET1, TLR10, PJA1, SSX2IP, TRAPPC11, NT5DC1, MATR3, HSPH1, KLHL5, LTBP1, BCLAF3, LDAH, ADAM22, TADA2B, PPP3CB, C7orf25, MTNAP1, TRAPPC13, ZNF528, ETFRF1, EIF3E, USP45, ZMYM4, FAM111B, PCMTD1, AIMP1, FANCF, RREB1, LUZP1, ABCA5, RTTN, TRMT13, CHEK2, BDP1, TMEM135, RBL1, VPS45, UBE2V2, ZNF678, SLMAP, EFHC1, SLAMF6, HIVEP2, TBCEL, BTBD7, NFXL1, MED12L, KIF2A, PPHLN1, CGRRF1, TRMT2B, CACUL1, SDCBP, SACM1L, CLASP2, YWHAZ, ZNF33B, TPRKB, LAMP2, LEPROTL1, HIF1A, INTS13, CNTRL, ARL5B, SGK3, STXBP5, ARL6IP5, C2CD5, USP14, DNAJC27, ACTR2, FNIP2, BBOF1, ATP2C1, ZNF33A, PIKFYVE, SERINC5, ZNF28, RPS6KB1, PUS7, NHLRC2, CDK5RAP2, USP9Y, DENND4A, ZNF664, DHX57, CLIC4, PPP2R1B, CHST10, TAF12, CWC22, OOEP, PHF20L1, RPRD2, CD63, TXNDC12, PACC1, FAR1, THAP6, RAPGEF2, EXOSC2, CDC73, SAR1B, SLC15A2, ZNF561, TRAM1, CTNNAL1, CEP295, MTBP, CHM, FIP1L1, KPNA1, CHST15, SFXN2, CEP83, ADAM10, DPY19L1, STAP1, PPP2CB, MRE11, VPS35L, WDR76, AP3M1, ABL1, HACD2, RINT1, ZNF621, OGT, ATE1, MANEA, SPIN1, RNF8, USP33, LRRFIP1, FAM199X, ESCO1, ZSCAN25, KDM5A, EDRF1, COPB1, MPHOSPH9, ASF1A, ELMOD2, LSM5, C3orf18, DIAPH3, PTPN2, CEP78, ZC3H12B, MORF4L1, NEMP1, ZNF275
Column: supp_gkr042_S4.xls-bothIsoGeneEnrichRegion_0_6-Gene_ID
Caption: Supplementary Data

Genes (408): DIP2A, EMSY, GYG1, EHMT1, NDEL1, FAM161A, PPM1A, NAA15, IRAK4, MRPL10, FARP2, NIPAL3, UBR2, KCNQ5, INSIG2, HERC3, NFYC, GIT2, ATXN10, WSB1, WASF1, TRPC4AP, CAMTA2, MFF, SELENOT, RNASE4, RNF146, QRICH1, SLC25A40, DENND1B, CCDC122, TRIM27, VPS13A, BSDC1, HLA-F, ARRB2, JADE1, MAP4K4, LRRFIP2, NEK2, UBE2A, ERMP1, RCHY1, POLR2B, RC3H1, ST3GAL5, EXOG, MARF1, NOTCH2, RAB2A, TTC21B, NXPE3, DUSP14, PRPF38B, PI4KB, ARID2, RCBTB2, TRIM7, CDK12, FAAP20, TNRC6A, FUBP1, GAB3, PER2, NBPF3, SIRT5, TRNT1, MBNL3, KDM2A, HNRNPU, ZNF845, LILRB1, GABBR1, PITPNB, ING3, PSTK, DMTF1, SDC3, WIPF1, HCN3, DHX9, TATDN2, ZC4H2, FGFR1OP2, TMEM245, LPGAT1, NR1H3, LACC1, KBTBD8, FHIP2A, XPNPEP1, INSIG1, TBC1D8B, COL9A3, POGLUT1, DOCK9, PHKA2, ATP5F1C, FYRD1, RAP1GDS1, EMC3, LYSMD3, SLC25A43, USP1, TMA7, BCORL1, NCALD, SEC22C, GCNT1, AGFG1, NCF2, PIERCE1, TIPARP, BRD1, PSMD14, ZNF789, CEP135, DDX18, PLCG1, USP30, USP54, CPNE1, WRNIP1, CHAF1A, UHRF2, NFIA, PRRC1, DENND1A, OGA, NAA50, NR4A1, SEC63, PSMD1, ZNF786, AP1B1, ELMO2, RUMY1, WTAP, TRIM62, BARD1, GATAD2A, ABCD3, DKC1, FAM3C, DHX36, MBNL1, CASP9, HDAC4, STAMBPL1, MYCBP2, NF1, MPPE1, CLEC2D, MECR, RNF111, FEZ2, VTI1A, DDX3Y, MAP9, PGAP2, BAG1, ZNF644, FBXO11, CD52, ACTL6A, ECT2, CHD7, SLC39A10, RAP1B, NSMF, MPV17, PRKAR1A, RANBP10, RNF41, IFT57, PDE12, EMC1, PLEKHA1, MTF2, KCTD3, FNTA, SPATA2, RNF19A, PUM2, STT3B, TADA1, ZNF12, RAB30, SHQ1, MED25, FGGY, RALGPS1, CIP2A, CSF2RB, POLR3A, MALT1, ING4, C19orf12, ESD, PGGHG, NPHP3, GOLIM4, PTEN, TAGAP, EIF5A, TIAL1, PPP1R2, CREM, ELF2, LAPTM4A, PPIL2, ST6GAL1, CLINT1, NICN1, ACP3, STXBP6, ZNF160, MRPS15, BUB3, LRP8, PACS2, ORC4, PIGS, NIN, TWF2, KMT5A, ZSCAN21, NDUFAF7, DAP3, ZNF638, SNRPG, ILF3, SMC6, UBE4B, SECISBP2, POLDIP3, DPYSL2, PPM1B, ABITRAM, CSNK1A1, WAPL, DLD, INTS3, PEA15, DYRK3, SLC25A51, TCAIM, MRPL22, ANKMY1, DDX24, RUNX1, TMEM59, XIAP, PATL1, COMMD4, PAN3, GLCCI1, WDR7, NPR2, CHTOP, STX7, EZH1, SPRTN, NFATC2IP, ZNF44, HM13, ATAD3A, KIF3A, DDX27, SIAH1, ACSL5, SERINC1, GTPBP8, SP1, KATNAL1, KDM5D, ADNP, SMARCA4, RBM39, CCDC183, NFS1, ABHD2, CXorf38, GNL1, PRNP, EIF2B5, ZNF341, PALD1, ATIC, RAB1A, EIF5A2, FYTTD1, HMGN2, HNRNPA3, SEL1L3, MTR, PROSER1, MAP4K3, UBR4, WDFY1, CHCHD3, TGFBR2, SYPL1, ITPR1, FXR1, TARBP1, SF1, IDH1, MON1A, TFRC, CUL3, DDHD2, ATP11A, SYF2, SLC2A11, NNT, BCAR3, RIF1, DHX30, OPA1, CREB1, ATG3, LSM14A, BRWD1, SLC35F5, TMEM67, SUFU, FBXO10, STIM2, USP25, NABP1, RNF123, SIRT1, MACC1, ZFP64, ZFAND5, STXBP1, AUTS2, STPG1, TIA1, SUMF1, DESI2, ASB6, MRS2, ANKMY2, FCRLA, MYD88, CNOT1, RPSA, ACO2, HBP1, ELF1, KAT6A, FCHSD2, ICOSLG, IFNLR1, NABP2, SETD6, ZBTB10, KIAA0319L, PAPOLG, GPN2, KIDINS220, TTC7A, WDR45, PPP2CA, STAT1, PARP12, DCUN1D2, MAPK7, INPP5D, SLC25A36, ATP5F1A, USP9X, USF3, BCL11A, FNDC3B, ESYT2, KMT2E, KIF24, CHD8, MAPK10, SEMA4A, NCAPH, HDLBP, ARHGEF7, ARL6, RNF149, RNF103, SF3B1, CEP170, U2SURP, KANSL1, TLK1, PIK3CG, ZMYM2, GPR160, RBM45, PCNX2, WDR33, ZBTB18, CELSR2, KDM1B, IP6K2, NFE2L2, XRRA1, RUMY2, RSRP1
Column: supp_gkr042_S4.xls-isoUnique_ifDominant_prop_0_6-Gene_ID
Caption: Supplementary Data

Genes (614): STAG1, YWHAZ, SACM1L, BBS10, ZNF518A, CASP8, RINT1, TTC21A, HAL, CHD1L, ZC3H12B, GMCL1, ZKSCAN1, GPSM2, CWC22, TAB2, XPA, HLCS, C2CD5, MTHFD2, MED12L, LUC7L2, SFXN2, CEP78, QSER1, FAM199X, RPE, ATP2C1, COQ7, INTS8, LIN7C, UTP23, C3orf18, DENND4A, USP45, RBL1, ARL15, EPB41, COPB1, RAB6A, DHX57, MED23, SDHC, CHD1, RWDD2B, ZNF439, COPS2, BDP1, RTTN, GOLPH3L, NOVA1, ABAT, CNTRL, RIMOC1, LTBP1, SPIN1, MMS22L, CTTNBP2NL, FASTKD3, CCNYL1, STK33, MORC3, ABI2, ACTR2, TPM1, TMED2, RBM25, CGRRF1, MORF4L1, DDX42, CKAP5, WASHC4, PPFIBP2, NR1D2, GRAMD1B, IKBIP, SUZ12, SETX, MTMR6, FAM76B, SPDL1, USP48, RRP15, TAF12, SSX2IP, PPP1CC, NME7, ESCO1, RSU1, SEC61A2, CCDC77, LYRM7, ATE1, LSM5, THAP6, RPRD2, HAUS6, FIP1L1, ZWILCH, TMEM156, METAP2, ACTR10, NUB1, SENP5, ARL13B, MAK16, GTF3C3, ABCA5, ZNF652, NCK1, MCM10, BTN3A1, CDCA7, SPDYA, RFC1, ZNF85, GNA13, MACO1, MINDY3, PTPN2, JRKL, SCFD1, DNAL1, THADA, CEP63, PTCD3, PALS1, CLHC1, SPATS2L, ATAD1, CUTC, GNL3, GLIPR1, MFSD8, EIF3E, GALT, BZW2, BBOF1, OSBPL9, LAMP2, PUS7, CTNNAL1, EFR3A, MCMDC2, MRPS10, ARL5B, PIK3R1, SPICE1, OSTM1, NAA16, HARBI1, ARPC3, ZNF24, SYK, CERKL, ARL5A, BCLAF3, ZNF844, KIZ, RTN4IP1, MIGA1, SEL1L, PSME4, ADD3, CEP41, SGK3, LNPK, MAP3K20, AGTRAP, YIPF5, SLC16A7, RLIG1, WBP1L, TVP23B, ZC3H13, CD99L2, G2E3, IL17RB, PGRMC2, AIMP1, FAM135A, TRAPPC13, PANK2, CGN, CCNT2, AKTIP, KIF2A, PPP3CB, FAR1, KLHL5, XRN1, TRUB1, EPN2, MSL3, CHEK2, KLHL32, CDC5L, SLC35A3, ZNF561, PAPOLB, PREPL, ZC2HC1A, SEC22A, DCUN1D4, UBE4A, DNM1, INTS13, FAM76A, RABEP1, GPALPP1, APLF, KDM5A, CDK5RAP2, ZC2HC1C, AP3B2, UBXN2B, RB1, RC3H2, DBF4, ATP2B1, NEDD1, SANBR, RNGTT, OAS2, CYRIB, WHR1, ETV6, EDRF1, WDHD1, BORCS7, QTMAN, MOSPD2, DHX40, CHST15, PPHLN1, PPP2R1B, TMTC3, RPS6KA5, SLAMF6, RPS6KB1, MYB, ZNF100, ABRAXAS1, MAGI3, CHCHD7, KIF14, LRRC37B, CCSER2, FASTKD2, PIK3CB, SAR1B, ZC3H6, FNIP2, NRDE2, PAQR3, ARL6IP5, PRIMPOL, TYW5, GOPC, ANKRD42, PIKFYVE, CLIP1, TMPO, CLIC4, USP34, TTC8, GTF2H3, PKIA, RHEB, FANCF, CDC40, USO1, PUS7L, MRE11, DIPK1A, BTK, LRRC57, BRIP1, CCSAP, PHF6, BUB1B, SLC38A2, GABPA, SMNDC1, TRMT2B, IFT38, ZNF621, CCDC171, ANKRD28, RIMS2, NGLY1, RAD9B, TBCA, GTF2H5, PPARA, IFT88, SGCB, GOLM1, FBXO9, NFXL1, GPD1L, PCMTD1, EIF4E, OOEP, NUF2, ACRV1, UBA6, TTYH2, ZNF678, SAXO6, NHLRC3, TRAM1, S100PBP, ZNF443, C1GALT1, HACD2, SLC35D4, SCML2, NHLRC2, ARMC2, CACUL1, RGL1, NEMP1, WDR44, ZNF440, SENP6, ZNF507, NCBP1, AP1S2, THOC2, LCLAT1, ZNF107, TNPO1, DRG1, OSBPL2, PHC2, SLF1, TPRKB, RMI1, TARS3, STIL, UBE2V2, XPO4, ENTPD7, HOGA1, USP33, RHBDD1, TRIM23, TATDN3, LCORL, CCDC82, RFX7, KANSL1L, TADA2B, MOCS2, NUP153, CCT6A, ZNF275, PLXNC1, SLC22A15, CASP8AP2, SNX13, SLF2, C5orf24, ATP6V1G1, NKIRAS1, C7orf25, EXOC6B, GCC2, DNMBP, PDE7A, UGDH, ZNG1B, UPF2, ETFRF1, SDE2, METTL9, IMMT, USPL1, BRWD3, SERAC1, TMEM135, SLC15A2, PSMD5, CBR4, MCOLN2, TERF1, SGO1, POLK, MATR3, DEK, KYAT3, KPNA5, PACC1, NBAS, ZNF528, FBXO43, CCDC18, SLC33A1, ATAD2B, CHST10, ZNF33B, C2orf15, SLU7, ATRX, TWF1, ELMOD2, STAG2, GLCE, TBCEL, HIF1A, ZNF92, AKAP9, TYW1, MANEA, SUB1, SAR1A, AP3M1, POC1B, RAD51C, MTBP, CARF, ALKBH8, ABL1, METTL21A, USP53, SEMA4F, TDRKH, PICALM, ANKRD44, GALNT1, UGP2, TPP2, CD63, ZNF611, SLC35F6, FANCC, ADAM22, MAP3K7, DPP8, HEMK2, CHD9, HAUS3, TCF12, ARV1, DENND5B, VCF2, DRAM2, NSL1, FAM111B, LUZP1, ZNF33A, E2F7, GOLGA5, MOB4, DDX43, CSE1L, CARD8, SYNE2, VAMP3, RAPGEF2, ZNF451, TUBGCP5, HYCC1, TAF2, PLS1, PDCD4, CDC27, ATF7IP2, DIAPH2, MBNL2, SLC25A16, ZNF28, ARID4B, RAB3IP, CEP295, CENPN, TMX3, CYP2U1, RBM18, DCLRE1C, EPB41L2, RELL1, CAPZA2, SMAD5, TBC1D23, BET1, YIPF6, TOP6BL, CALU, LIN9, LGALS8, ZMYM4, ARHGAP11A, UBAC2, CEP57L1, KIF20B, RREB1, LRIF1, CSRNP2, RFK, PIP5K1B, ZNF675, PTPN4, WDR5B, UNC13B, DIAPH3, ANKRD46, LARP4, RAD54B, HSPH1, SBF2, TLR10, CYFIP1, BAZ1A, BCLAF1, SDCBP, AP5M1, ARID4A, UBR3, SPAST, ZNF273, CDYL, VPS45, PSIP1, CCNC, SAMD12, PPP2CB, ZNF254, PHF20L1, CHM, SRPK2, PARN, BTBD7, ARFIP1, GTF2I, TAPT1, MICU2, RUBCNL, SPMIP4, LRRFIP1, PIGF, GSTCD, YME1L1, DPY19L4, STK38L, TRMT6, ARHGAP26, ZNF211, LCOR, SINHCAF, ASPM, BIRC3, ATP6V1C1, ASF1A, IRF6, GDAP2, SLC12A6, CRYZL1, WEE1, RNASET2, CEP83, KLHL8, KIF11, ZNF680, UBN2, GABARAPL1, AZIN1, BLZF1, INPP4A, NT5DC1, CEP97, DET1, NAPEPLD, ZNF431, SP3, RHOT1, PJA1, IBTK, ZMYM5, TCF4, DPY19L1, MIER1, DCLRE1A, ELK3, APAF1, PNISR, HLTF, PPP4R2, SAMHD1, BTN2A2, CDV3, MBTD1, MINDY4, FUT1, ATP13A3, ARHGEF6, SLC35A5, RAE1, CHRNA6, CIRSR, DNAJC19, RTF1, ZNF138, PHIP, HIVEP2, MAP2K6, MIER3, NR3C2, G3BP2, TRIM44, GOLT1B, POLE3, PTPN22
Column: supp_gkr042_S4.xls-bothisoGene_ifDominant_prop_0_6-Gene_ID
Caption: Supplementary Data

Genes (552): TYW3, AUH, AP1B1, VCF1, CEP170, ZFAND5, SLC4A7, WRNIP1, ZBTB10, MPV17, LACC1, AMT, DDHD2, KAT6A, ARL6, SDC3, PRR29, DMTF1, PTPRA, TUT1, ERGIC1, DDX31, GPATCH2, SUPT20H, ZNF786, WAC, KIF3A, DDX27, PEG10, ACP3, MED25, ORC4, COMMD4, RC3H1, LILRB1, TFRC, FOXP1, ANKMY1, ALAD, MAPK7, TRIM24, ANKRD10, NSMF, RBM45, MRPS27, NOLC1, ELF2, NOP58, DDX17, SNRPA1, TAGLN2, CNOT1, ELF4, KDM1B, CRLS1, TTI1, RCBTB2, NDUFAF7, MRPS15, ING3, SLC25A40, MRPL22, MAP4K4, WDR45, NFYC, BUB1, HCN3, PIGS, DENND1A, GCNT1, WDR7, SRCAP, SLC19A1, HNRNPA3, NABP1, ZNF638, CREB1, CROT, DHX30, RIT1, NXPE3, POLDIP3, NR1H3, QRICH1, TTC7A, USP25, JADE1, GNAS, SPECC1L, REV1, ACSL5, KIDINS220, MYD88, AOPEP, RNF19A, SIRT1, DDX3Y, MYCBP2, TMEM67, VTI1A, DNAJC1, POC1A, MITD1, XIAP, ZNF12, NICN1, FGR, MRPL10, NIPAL3, PRNP, DDX18, HBP1, MRS2, RPSA, CBFA2T2, ZNF44, MAPK10, SUMF1, MAP4K3, DAP3, FUBP1, GPR160, DHX9, INPP5D, MRPS14, KMT2E, KATNAL1, ASB6, POLL, ING4, MTRFR, ACTL6A, DIP2A, PIK3CG, BRD1, ANLN, TRNT1, ABHD2, ATP5F1A, ANKMY2, EIF2AK1, BCL11A, ZSCAN21, AGFG1, THOC5, LRRFIP2, LDLRAP1, ATP11A, SNRPG, KBTBD8, CASP9, DHX36, WDR33, CIP2A, USP1, FGGY, TATDN2, SECISBP2, IFNLR1, PPM1A, PRKAR1A, DCUN1D2, WIPF1, CSF2RB, FHIP2A, GP1BA, CLEC2D, SYPL1, UBE2D3, ARRB2, TRIM62, USP54, GRHL1, SF1, CEP89, BRWD1, MON1A, U2AF1, PRKCZ, TGFBR2, BCORL1, COL9A3, TMEM59, MFF, SOD1, BARD1, FBXO11, TBC1D8B, AHCYL2, PRRC1, PRPF38A, MAP9, FANCD2, WAPL, EMSY, EXOC7, ASXL1, BCAR3, ZMYM2, CCNG1, CELSR2, VDAC2, NBPF1, C6orf136, KDM4C, PRPF38B, HM13, CAMTA2, RAP1GDS1, PDHA1, ERMP1, STX7, PAPOLG, DPYSL2, UPRT, HLA-F, USF3, FAM161A, KIAA0319L, STXBP1, ADNP, CTBS, ROCK2, RFC5, TBC1D14, FXR1, HJURP, RNF103, ACTR8, TAGAP, RALGPS1, NDUFB5, EIF2B5, SETD6, ME2, PPP2CA, ATXN10, CXorf38, CCDC122, CSRP1, ATP5F1C, RAD1, VEZT, ZNF789, EIF5A2, TCFL5, FCHSD2, RNF111, SYF2, ATIC, RIF1, NME4, TBC1D15, XPNPEP1, PPP1R21, ARHGAP18, KCTD9, NAA15, DENND1B, SLC39A10, ARHGEF7, NCAPH, SSU72, KDM3A, PPIL2, TM9SF3, SEC63, ABITRAM, SAFB, ST6GAL1, PCNX2, SMC6, EMC1, ATP5PO, SHQ1, ESD, U2SURP, PUM2, PSMD11, PGGHG, MBNL1, ACO2, NAA50, TRIM7, POLR3A, KANSL3, VAPB, GABBR1, RBM17, NEK2, FCRLA, ICOSLG, NNT, STXBP6, CLINT1, HNRNPU, UBE4B, NUP188, TCAIM, ZNF644, SLC35F5, PSMD14, TMEM245, HDAC4, PIERCE1, LSM14A, GPN2, SF3B1, LRP8, MPPE1, TMEM183A, MTR, CREM, SLC25A51, EPM2A, KDM2A, SERINC1, SIRT5, EMC3, RSRP1, LENG8, PPP1R2, HDLBP, EBF1, TADA1, SMARCA4, STAT1, POLR2B, C19orf12, ZBTB14, UBQLN1, CPNE1, ATG3, KCTD3, ZNF845, STT3B, CHD8, INTS3, TIAL1, CHD7, SLC39A8, CCDC183, ERCC6, RUMY2, PGAP2, WTAP, NFATC2IP, FYRD1, GATAD2A, NCF2, UBR4, SIAH1, SMARCE1, MACC1, FBXL20, RNF41, PATL1, OPA1, RABGAP1, USP30, NR4A1, RUFY3, RBM5, VPS13A, BCL6, HMGN2, EZH1, RCHY1, RNF123, PSTK, YPEL5, STAMBPL1, IRAK4, NIN, LAPTM4A, TWF2, ITGB3BP, TIPARP, ZFP64, INSIG1, RAB2A, SLC25A43, OGA, WSB1, SPRTN, LYSMD3, BUB3, LPGAT1, GNL1, STPG1, ZBTB18, TTC21B, RAP1B, DOCK9, UBE2A, SLC2A11, NBPF3, RANBP10, ELF1, RAB1A, SEC22C, KDM5D, PRDM15, TNRC6A, MECR, GLCCI1, ATG2B, FNTA, WDFY1, IP6K2, CAP1, SEL1L3, TMA7, GTPBP8, CEP135, EHMT1, SLC16A1, DYRK3, PHKA2, PACS2, WASF1, SLC25A36, XRRA1, RBAK, FAAP20, ATAD3A, NPHP3, FNDC3B, PRPF40A, ST3GAL5, USP9X, NOTCH2, DUSP14, TAF4B, RBM39, ITPR1, YWHAE, RUMY1, PLEKHA1, HERC3, ZC4H2, GANAB, DLD, DELE1, EIF5A, PPFIA1, EXOG, ETNK1, KIF24, PROSER1, UHRF2, CHCHD3, STIM2, MTF2, FYTTD1, NFE2L2, TADA3, IFT57, ILF3, PARP12, PSMD1, MARF1, FBXO10, ARL8B, NPR2, GOLIM4, NF1, SELENOT, LANCL2, VPS36, SUFU, RPRD1A, NFS1, CHAF1A, KCNQ5, TRPC4AP, PITPNB, FAM3C, RNASE4, TARBP1, RNF146, PI4KB, SP1, NCALD, POGLUT1, MBNL3, ELMO2, SPATA2, RNF149, ALDH9A1, DDX24, ARID2, RUNX1, TAF5L, PER2, RBM26, CEP104, CYFIP2, BAG1, GYG1, PHC3, ZNF341, DNTTIP1, PEA15, INSIG2, KANSL1, PAN3, UBE2J2, CD52, DESI2, CUL3, AGO4, BSDC1, CSNK1A1, PPM1B, ZNF160, NABP2, AFDN, TRIM27, DKC1, PALD1, PLCG1, NDEL1, PDE12, CNOT6L, GAB3, CHTOP, TLK1, NFIA, SEMA4A, SOS1, UBR2, AP1AR, GIT2, FEZ2, ESYT2, MALT1, ABCD3, CDK12, FARP2, RAB30, TSPAN14, FGFR1OP2, KMT5A, PTEN, ECT2, IDH1, PSMD6, RIC1, AUTS2, TIA1, CFAP20DC
Column: supp_gkr042_S3.xls-isoUniqueEnrichRegion_0_7-Gene_ID
Caption: Supplementary Data

Paper: PMC3089486 (part 1 of 3)
